Gene lists read by software from the paper's tables and supplementary files (Rummagene). Names were converted to human gene symbols, whatever the organism studied; row order is not kept.

Genes (640): TMEM128, GRHPR, TSGA10, CLEC18C, COX7A2L, SHPK, ITIH4, MRE11, ZNF273, TM2D3, ZNF429, MZF1, NSUN4, SGCB, ERICH1, ZDHHC19, ZNF34, HLCS, LPIN1, ISG20, CAB39L, CREB3L4, CYP4V2, CD151, FBXO36, RGPD8, HYAL3, GOLGA6L10, DCAF13, ENPP5, CCDC122, HBG1, ZNF493, IFT70A, ZNF552, CWF19L1, ODF2L, LIPA, CCT8, CCDC163, SLC7A9, SFTPD, IKBIP, AIFM2, NMRK1, C19orf44, TXNDC15, SPIRE2, ACOT2, TAS2R14, ZFP28, CCDC116, MTERF4, ATG10, ARPC2, MARK3, TDRD5, DNAJC9, ZNF727, CDC7, KAT8, FBXW10B, CDK7, GSTO2, ACOT13, PDIK1L, FDXACB1, WFIKKN1, UBQLN3, LARS1, POMC, DCAF4, ZNF624, LRRC57, DERL1, RHBDL1, NPHP3, HELB, ZNF266, LSM6, PSMD5, TMEM50B, MKKS, PRPSAP2, ZNF559, CARS2, ZKSCAN7, OMA1, TIMM10, LINS1, IFT52, NPIPA2, HSDL2, POFUT3, S100A13, CHD2, ARL17A, GUCA1B, TMEM213, TES, LINC02210-CRHR1, CDK10, SNX8, C1GALT1, DDHD2, TTLL12, OR4F21, PTGDR2, DSG2, TAS2R9, TAS2R10, FZD6, LRRC37A2, MFN1, SLC35F5, UBQLNL, NIP7, FAM229B, ZBED8, CCDC25, LSS, PPAN-P2RY11, GTF2A1L, INO80, CLEC18A, TRAF1, EPM2A, RWDD2B, ROPN1B, STIM2, WRAP73, TTC23, PCDHA8, FPGT, WBP2NL, NPIPB13, ZNF141, GRAPL, FARP2, GLIPR1L2, MYRFL, ZNF460, EFHB, ZNF181, MRPS9, LEMD3, GATD3, ZNF107, BHLHA15, ZNF419, CYP2D6, METTL18, PCDHB3, ZNF132, FEZ2, WASHC3, SULT1A1, CYFIP1, MRPL21, PILRB, MGAM, POC1B-GALNT4, C6orf89, GSTP1, SAXO2, CFAP210, ZFYVE21, TVP23C, EPCAM, MROH6, DMXL2, FOXD4L1, PCDHB4, CHRNA5, PRPH2, PPIL3, IQCN, SLC35D4, PRELID3A, MAPK3, TAS2R50, MDH1B, SETD9, ZNF568, CPSF1, OAS3, SNUPN, DNAJA1, RBP7, SLC68A1, RBM44, ARL14EP, METTL27, GNMT, OR7D2, CCDC174, ZFP82, TCP10L, ZCRB1, ZSCAN21, NPY4R2, WARS1, TMEM116, DRC4, FAM234B, POLR1D, PIGP, FTSJ3, PEX39, UBXN7, L2HGDH, NSA2, ZNF492, MTFR1, TAS2R8, PROM2, GRK4, GFRA2, PXDN, KLHDC4, PRKAB2, TIGD6, NPIPA3, ABHD4, SLC43A1, CENPP, CCDC32, GSTM5, DDX59, SMAD9, ZNF443, EPB42, PCM1, YTHDC2, CYP4F2, OR9A4, KIAA1755, MAPDA, ARL5B, CR2, EIF2B2, ARL16, GSTT2B, CEP104, SLPI, TAS2R30, POC5, ACTR8, TTC21A, ADGRE1, AKR1E2, LIAT1, FPGT-TNNI3K, TVP23C-CDRT4, ANKFY1, MCM6, FAM227A, ANGPTL1, CLOCK, TCEA1, FIGNL1, HDGF, UROS, RCN1, RPSA, ADCY10, ZNF66, ZNF284, PWP2, ZNF257, NR1I2, C9orf72, ANKRA2, SMARCAD1, FCRLB, ERCC3, SRGAP2C, TEKT3, ZNF30, BORCS7, TUBA1C, GAA, EEF1AKMT3, GIMAP6, PRSS55, SRR, RNASE10, KLHL1, SCLT1, EIF4A3, ZNF234, CTSA, PRIMPOL, GALC, DDTL, PGAP2, LBHD1, C15orf40, LONP2, ALDH8A1, PGS1, ACTMAP, CBR1, TRIM69, ZNF432, PCGF3, ZCWPW1, HCN3, HEATR3, TDRD6, FAM117B, NINJ1, STPG1, MGST3, ACTR1A, ZNF585A, BTBD16, UVSSA, SETDB2, CKAP2, AHI1, FIRRM, ARL17B, STXBP2, OSGEP, TLCD3A, SEC22A, SLC25A26, GOLGA8B, ADAT1, RBL2, TAS2R5, KLRC2, NSF, RGS14, RMDN2, STOX1, CNKSR1, ZNF71, AS3MT, C20orf203, KANSL1, ARPC5L, SCGB2B2, LSG1, TUBA1A, NAPRT, TECTA, CAPN9, PCDHB8, PCDHA2, LYSMD4, MRPS21, EFCAB5, KIAA0825, ZNF514, SYT14, LRP12, ZBTB6, SULT1C2, GAPDH, ASXL1, CARD8, SPATC1L, ZNF667, ALKBH2, NODAL, ZNF208, USP49, NMB, ZC3H15, IKZF4, ZNF586, METTL15, XKR9, SNX32, ITPRIP, DDT, NCEH1, BGLAP, PCDHA13, ASNS, NCAPD2, FTCD, SLC2A9, PSTPIP2, MCCC2, TMEM232, SLC25A24, BMPR1A, UPP1, AFG2B, CCDC47, NR1D2, FLCN, ZIK1, CHFR, GFM1, PHLDB3, NBPF10, UBQLN4, TOP3B, IMMP1L, UPB1, SLC25A23, SUPT3H, ZNF696, LTBP4, PEAK1, ZNF534, SIGIRR, SMDT1, VN1R1, TAS2R20, STPG2, COL9A2, APIP, TNFRSF12A, COL28A1, STON1-GTF2A1L, MTHFS, SURF1, TAS2R43, MXRA7, MYF6, CCDC169-SOHLH2, LRRC39, MTRF1L, AKR1C3, RPP25L, FHOD3, NUTM2B, ZNF597, CHST3, MGAM2, CYP4F12, GMPPB, CROCC, TLR1, IMMT, ZNF117, YBEY, ZCCHC4, DYRK4, AIP, ADAM20, NAAA, MTMR10, PRH2, OGFOD3, C1QTNF6, PINK1, FBXO30, DRC8, MZT1, EFEMP2, ZNF546, AXDND1, ZNF713, PIWIL2, ZNF605, DRICH1, CCDC66, MUS81, ZNF773, MED4, KYAT3, GINM1, NSUN2, HERC3, KLF13, ZNF835, SDSL, POLI, SIGLEC9, ATP6V0E2, DNAJC15, CDRT4, HSD17B14, MYO18A, PILRA, ZNF730, NLRP2, ZNF660, RPL9, BCLAF1, DNAJB4, CAMLG, SIRAL2, RCBTB1, RAB26, ZNF202, CEP164, EFCAB13, AMT, UFSP2, PEX6, MYO15A, MAPK14, SLCO4C1, PRH1, ZNF484, RPL27A, SUSD5, CERS5, CAST, VWDE, SMURF2, PTGR2, ZNG1A, GATM, CYB561D2, NMRAL1, RUBCNL, NARS2, TBC1D2, TAS2R7, RIF1, RPS26, BUD23, B3GALNT2, ERAP2, TRMO, MNDA, DENND10, XRRA1, DCAKD, CBS, RPL36AL, MICALL1, MAPK13, ITPRID1, BATF3, KNOP1, MMP24OS, PCDHB5, LIPJ, ZNF177, POMZP3, COPA, SCAPER, POC1B, FAM194C, ALOX5, NPIPB2, KIAA1143, ZNF793, TSLIG3A, NUDT2, AIM2, C6orf163, DHFR, AMACR, SOHLH2, RMDN1, ADPRM, ATR, GOLGA6L4, HSP90AA1, TYW5, CENPH, DEMA1, ZEB1, PCDHA7, NEK11, DDX19A, KCNIP3, CFAP119, IFIT1, ZP3, GUF1, CD46, ANKRD35, NOC3L, ALG8, DNALI1, FAHD1, FOXRED1, SLC12A9, STAG3, TMEM218, NRF1, TEP1, ZNF93, THNSL2, MC1R, TMEM165, TRIM4, RPS16, SRA1, MAPK10, ITGAV, RRN3, AGA, ABCB9, COX15, ZNF718, RSPH4A, RRH, ATP8B1, RBFA, TMPRSS7, STYXL1, DNAAF9, ZNF233, SLC25A32, CABLES2, ZNF98, BMS1, WDR31, GPS2, WDR75, LRRIQ3, PSPH, GSDMB, PCSK1, KCTD11, LRRC37A, MUC20, ALDH3A2, KNSTRN, FHIP1A, ETHE1, PDXDC1, LDHAL6A, KPNA3, HEMK2, ZNF596, DEUP1, GTF2H5, PGM2, RNFT1, TC2N, NUTM2E, SPMIP8, RHOF, SLC5A4, MSH3, NME1-NME2, DDX11
Column: EMS118268-supplement-Data_Set_1.xlsx-Supp_Table_1-Unnamed_1; EMS118268-supplement-Data_Set_1.xlsx-Supp_Table_3-Unnamed_1; EMS118268-supplement-Data_Set_1.xlsx-Supp_Table_5-Unnamed_1; EMS118268-supplement-Data_Set_1.xlsx-Supp_Table_7-Unnamed_1; EMS118268-supplement-Data_Set_1.xlsx-Supp_Table_9-Unnamed_1
Caption: on fetal brain expression are associated with schizophrenia at a Bonferroni-corrected P < 0.05 (**Supplementary Tables 1 and 2**)

Genes (1886): PRSS55, MGMT, MTBP, ZNF713, PICALM, PSEN1, ORC4, PEG10, HLF, PAIP1, CFL1, ZSWIM7, TMEM39A, AHCYL2, METTL21A, PSMC5, IGSF10, ATP5MC3, SMAD5, DOC2A, AHI1, HDGF, C2orf92, USP8, SEC61A2, XRRA1, USP15, OGFOD3, METTL2B, CABCOCO1, GRAMD1A, RNASE10, ZNF429, DNAH7, EIF1AD, KIF25, SLC36A1, PMF1, ARAP3, SPINK9, RAD51C, LONP2, SOHLH2, ZNF432, GLCCI1, CDK5RAP3, EIF2AK1, EIF4E2, NPIPB5, RASSF4, MST1R, SDCCAG8, PPIE, TAS2R10, TDRKH, DMPK, GSTT2B, CXCL9, DYRK4, ZNF624, KDSR, PRH2, THOC1, VRK1, TMEM63C, RPS26, MED20, RMDN1, AOPEP, IFT38, LRRFIP1, MRPL23, CTSA, BARD1, CDK5RAP1, PPM1B, RPL41, FRA10AC1, LMBR1L, EIF2B2, CTNNBL1, MC1R, PLA2G15, SLC75A1, TAF1C, RBM23, ANKRD36, TIMM44, RAB5B, TMEM132A, CHMP1A, COPA, FAM117B, ERCC6, ZNF85, XRCC4, UPP1, TMEM231, CEP192, MGAM, NSMCE1, PSMD14, AGL, SLC20A2, NDUFB1, MARK3, BRD8, LRRC37A2, LAMTOR4, FBXL4, IFI44L, CSNK1D, MBTPS1, FAABTP, PARP1, C1GALT1, ZNF800, ERP29, OSGEP, UBQLN3, CCDC13, PBX1, RIC3, BACH1, TMEM108, RPS16, KNSTRN, NAPG, WSB1, TCTN2, ERCC3, B4GALT4, SPTAN1, UTP23, DNAJC7, ECI2, ETF1, MFAP3, NHERF2, RSU1, SGSM3, STXBP1, C6orf163, GLT8D1, LRRC37A, NACA, ICE2, ACTR1A, DRC4, HFM1, CYP2D6, FAIM, JAZF1, ATXN2L, TAMM41, TOP3B, PGBDF, PPFIA2, PSMD2, ELP5, CCDC82, NDUFAF7, BOD1L1, RDH13, WNT3, RNASET2, POLD2, RNF34, NPIPB6, POC1B, NIT2, MEGF10, USP40, POMT1, SYT1, KIFC3, GANC, RABGGTA, DNAAF2, PROM2, PGS1, MLH3, NPRL3, PRMT8, DSCC1, RNH1, ZNF410, SLC2A9, PRXL2A, ABCB9, CRCP, COG4, ZBTB37, HEMK2, CENPU, STAG3, IFT88, BATF3, RPL22L1, GNPTAB, SCUBE1, ROPN1B, FMN2, HIKESHI, KALRN, SNX19, OBSL1, CTSB, CYBC1, NOP56, RBPJ, AVL9, LDAF1, ZC2HC1A, STRC, IFT122, ATP8B4, SCAP, CYP2C8, COG8, SGMS1, ANKFY1, AGAP6, PKNOX2, ELOB, LPP, NDUFAF4, IGHMBP2, MOV10L1, SNX21, SNX8, RBM39, DLD, CLPTM1L, CEP164, SLC35E2B, YTHDC2, AP2M1, ZNF534, GNPDA2, NPHP3, CAMSAP1, TAS2R5, PLSCR3, MCM6, RPS14, EEF1AKMT3, MTNAP1, PIGU, CCZ1B, DPY19L2, SENP6, FAM221A, DCLRE1B, TNFSF8, ANKRA2, PCDHA8, TBL1XR1, GRIN3A, CFAP97, TSN, MROH6, DLST, CHST3, ACAA2, TRAPPC6B, LEMD3, ACSF2, SPTBN4, SETD4, ADAMTS7, WDR55, ZNF738, SRR, UEVLD, KCTD10, SMN1, N4BP2L2, YWHAH, NRG4, ZNF273, MUC1, GNPAT, ACO1, RP9, KXD1, ANKRD26, METTL8, SNAP29, POLR1A, VPS28, SRSF10, ODR4, NAGA, GIT1, FBXL17, OR9A4, LRFN5, CLNS1A, ATG10, CHD1L, STK33, RAPGEF6, STXBP4, SRPK1, MPP3, MINK1, TOMM7, ZNF597, DPYSL3, RRN3, MACF1, TUBB6, EFHB, MRPS25, PRKD3, PLGLB1, ARSB, RPS2, BDH1, ATP5MK, ZC3H8, TMBIM4, PRTFDC1, ATRNL1, CAPNS1, DTWD1, NSA2, PAXX, ANKDD1A, CLYBL, SFXN2, CERS5, MOCS2, MERTK, ELP2, BCS1L, STON1-GTF2A1L, C9, OR7D2, CENPC, ARL6IP6, COX15, ZNF554, ETFDH, NEK4, MMP24OS, RNF212, CLK4, DSE, SNRPC, PEX39, PILRA, TRIM69, PRKAB2, CD46, SKA2, TAS2R9, SMURF2, SEM1, PCM1, POM121C, NPC1, RFNG, MFSD2B, PLTP, MRPL52, KPNB1, KYAT3, ARL14EP, TRAP1, PPP2R5C, COQ7, NPIPB13, ZNF660, LIG3, ACYP2, PDZD7, SAT2, OSCP1, TYW1, CDH11, BRICD5, AKIP1, KLC1, ATPAF1, FBXO30, POLR2A, HDDC2, COL9A3, ULK4, CCDC163, ZNF605, PROSER1, FAHD1, ZNF892, EPB41L4A, ZNF880, ADPRM, ME3, ST18, PDPN, ERV3-1, POPDC2, MAPK8, TSPOAP1, TNFRSF14, NOP53, INTS1, GPBP1L1, SUMF1, RPL28, ATP6V0E2, PI4KA, HMGN1, MUS81, PLRG1, HARS1, MAK, OR2AE1, GNB2, GOSR1, MDH1B, TRPC4AP, KHK, STPG2, JMJD7, SLCO2B1, DDX43, CYP4V2, RARS1, CEP43, AKAP9, BOC, ITGB2, IFI44, USP36, MRC2, DEUP1, THUMPD3, DRICH1, RPS9, AKR1E2, HBG2, STX2, SLC3A2, C12orf60, ZNF736, LCMT1, TSPAN15, TMED9, ENOSF1, ZNF514, POC5, FAM161A, MKLN1, ADCY7, NODAL, TLR1, ADAM20, SOCS2, ROBO3, MAP3K10, TYW5, RELCH, MRM2, GFM1, COMMD1, ACSF3, RNFT1, ADAT1, GALC, TIMM10, SOS2, RFC1, RSPH4A, VAPB, FTSJ3, USP14, NT5DC2, ATXN2, HSP90B1, P2RX5, DGKI, AMT, SEPTIN7, TP73, GNL2, ZNF641, TUBA1C, SAV1, TNFRSF12A, ANKRD12, SLC11A2, MAPKAPK5, POLR2I, PIBF1, NELL2, CSNK1E, MALT1, PCGF3, PCDHB10, ZDHHC1, CAND1, FAM120AOS, STK16, RPGRIP1L, PDXDC1, NAALADL2, WBP2NL, XKR9, TIGD6, HBG1, C2CD2, ZNF667, TNNI3K, ZC3H11A, RAD54B, NDUFA10, C1QTNF6, SPAG16, GFPT2, CCM2, LINS1, PEX6, SLPI, INO80E, ZNF107, KIAA1755, DKKL1, ZNF727, COX10, RPL12, HIPK1, PREX1, PILRB, MTRFR, CDC123, SLC5A4, MRPL13, ZNF442, CEP41, CCDC40, FDPS, CCDC15, PLA2G6, TAF1D, USPL1, PRIMPOL, U2AF1, LOC124903233, RPS6KC1, NDUFS5, VTA1, ST7, GNMT, ANKRD18B, SARS1, AGA, RFT1, CCDC188, SPAG9, NCAPG, EARS2, DNAJA1, MSANTD2, RGPD8, GSTM1, SMPD4, MED24, PGM2, NUP88, LUC7L, RPL14, RNF175, TSEN15, OR4F21, IL7, ZNF195, ABCB6, RMDN3, ARHGAP27, NKAIN4, COQ8A, MAD1L1, DMTF1, SPMIP8, TIE1, VPS53, MTHFSD, PARVA, KANSL2, RPS17, PPP1R16A, PIAS4, TRDMT1, PPIL3, MACROD2, PYROXD1, AKAP13, GOLGA8B, DNALI1, AKR1C3, GPS2, ZNF774, RBIS, GPATCH2L, WARS1, LYRM2, IFITM2, METTL13, ILDR2, ZNF211, AK9, PDE2A, DCAKD, RPL17, ZNF589, NOM1, HMGCLL1, SLC35F5, QRSL1, FADS3, NUTM2E, CREB3L4, ZNHIT3, TEP1, TSC2, KCTD7, CD151, BCLAF1, RHOF, ZNF66, GET1, WDR73, ABHD4, ANXA9, ZNF682, PAN2, SNX32, ZNF132, ACP1, SLX1A, SULT1A1, KCTD9, MAPKAPK3, KCNIP3, PRPH2, MDM2, DNAAF19, KRABD2, ACSBG1, PCSK6, TTC32, SDHC, BNIP3, RBM25, CALD1, MUC20, METTL15, HS1BP3, CTDSPL, ZNF717, GTF2F1, LTAP1, MYO6, CCDC102B, PDIK1L, TATDN3, LCLAT1, RPL36AL, ARNT, AGFG1, FIGNL1, LGALS8, GNL3, MSMO1, ACTR8, ZNF696, ZNF638, AGBL2, CAST, RABGAP1L, ANKLE2, SCLT1, SFXN4, CPNE1, PEAK1, SPECC1L, MRPL27, YIPF1, SNRPB2, RPL8, PTPA, TUFM, WDR19, PHLPP2, QTRT2, COA8, RTF2, STYXL1, DNAJC9, POGK, ZNF124, MEIOC, VASH2, NBPF3, CUZD1, NSF, CEP104, TMEM178B, FAM13A, DGLUCY, ULK3, RRP7A, GSTO2, PCDHA9, NUP50, ITGB3BP, RBBP6, PRPF8, CEP250, MAPK6, MIOS, DPH3, C1QTNF3, ZDHHC3, LZTR1, NDUFV2, EIF2A, MTO1, SRRT, EIF3E, EPM2A, EPCIP, STAU2, ZNF669, TMA16, ZNF626, UQCRH, MRPS18C, IFT22, ERICH1, GATD3, SIK1, CNOT9, TBCK, KANSL1, SECISBP2L, CNPY3, NRXN1, SCAMP5, BANF1, TMPRSS7, LRP12, TBCA, KNCN, AKR1C2, DCUN1D2, TPM1, CFAP251, PTGR2, CTSF, ZBTB7B, FARP1, ZNF286A, NOMO1, B3GAT3, MCCC2, GTF2H2, SPIRE2, CNKSR1, UPK3B, GNAI2, ABCA12, SUPT3H, FAM229B, IHO1, ZNF175, APIP, TXNDC17, MOK, ZSCAN18, ANKRD13B, SNX16, THRB, FARP2, BBOF1, PNMA2, SELPLG, GIGYF2, MKKS, CAMK2G, MAPK12, NPIPA2, LETMD1, ARL17A, HHATL, TC2N, RABL2B, KLHL24, CENPP, MMAB, MECR, DDX21, ZNF559-ZNF177, AMN1, RIC8A, ZNF541, WDR83, LANCL1, TTC38, TSPAN3, BTBD16, CEBPG, FREM1, ADCK1, BBS9, UBXN11, CC2D2B, ZNF257, RETREG2, ARL17B, COMMD6, DST, BMPR1A, FOXRED1, OS9, NIBAN3, POFUT3, ERCC8, PARP2, ZNF540, STARD10, RNF215, ZP3, MSH3, CDK10, C15orf40, DEPDC1B, TMEM14B, GTF2IRD2, PDE4B, TSFM, SERINC1, DDX51, ZNF93, ZNF578, AGAP4, BORCS7, IQCH, ZBTB46, CR2, TASP1, PXYLP1, RSRC2, PTPRD, ARHGAP12, DDX19A, ZNF606, DNAAF4, VPS41, PRKD2, DNM1L, PRDX2, SLIRP, UBC, QRICH2, ACSL6, TMEM232, ELMOD2, LRWD1, ZNF266, LETM2, GUF1, HDHD2, SLCO1C1, L2HGDH, SYVN1, FBXO15, TMTC4, ACAT1, RPRD1A, MPHOSPH6, DNAH6, HGS, COA1, PPP1R7, KTN1, TASOR2, PARP3, MYO1D, PHF14, FMC1, NMNAT3, DNAJC18, DMXL2, PIWIL2, LTBP4, ZNF773, PFKM, RMDN2, CFHR1, FIRRM, MRNIP, MAST2, UBQLNL, TM2D2, NBEAL1, LRRC63, GALNT16, ZNF552, BET1L, PPFIA1, NPIPA3, TRAPPC10, SCLY, KNTC1, ZDHHC7, UFSP2, PSMB5, CYP4F12, RPL9, MYF6, MALL, CMTM1, NFATC2IP, ALDH3B1, ZNF718, GOLGA6L4, RALGAPA1, PCDHA10, EXOSC7, NIFK, CYREN, LBH, CCDC90B, CIAO2A, DRAM2, ADAM15, ELAC2, SMDT1, NIPSNAP1, UTP4, PIK3CB, PACRGL, CHURC1, COX7A2L, CATSPER2, SH3YL1, CLEC18C, SPECC1, ENPP5, TMEM165, RASSF6, PIK3C2G, CDC16, FEZ1, ZNF251, GUCA1B, LDHAL6A, CPLANE2, DMAC2, CHRNA5, RPH3AL, IGFLR1, PER1, OLA1, STXBP3, TBC1D23, DDX55, ABCC8, TRIM66, PAFAH1B1, INPP1, CNTRL, FANCI, TAS2R13, PCYT1A, CMC2, MAGI1, MBP, ALG6, ERMARD, EIF6, TXNDC15, PARG, CYB5A, FPGS, BBS7, ZNF568, INPP4A, ZFYVE27, PRPF4, CHRNB4, DEMA1, PRPF18, FCAR, PRELID1, RPL13, WDR11, ZNF181, IRF5, TMEM263, CHFR, ORMDL1, RIBC2, CNTROB, NAIP, NAAA, RCBTB1, TRIM13, TFAP4, LIAT1, MS4A7, GABRB3, RGS14, GPSM2, WDR41, OPA1, ARPC3, ZNF346, THEM4, TMEM230, RRH, XPNPEP3, TMEM128, CCDC169, RNF217, PPIG, SLC27A6, MTG1, EIF3G, MAPK13, STPG1, C5orf63, ACOT13, THPO, UGGT2, SCAMP3, ZNF708, C6orf62, H2BC18, ATR, VN1R1, FANK1, TBC1D22A, PIGH, SEPTIN12, SDR39U1, PCDHB11, PIGP, SCARB2, ZNF417, SFI1, TBC1D5, APC2, SAMM50, SGCB, ZNF141, TVP23C-CDRT4, NARS2, LRIG2, PRELID2, DDX60L, TRPV1, SMARCE1, PHYKPL, TTC23, HAGH, CHTOP, DZIP3, ZNF98, GRHPR, RPL31, CDH9, TMEM184B, ARPC5, PREPL, DCAF4, SAC3D1, NAP1L4, KLRC2, CABLES2, CCDC7, HS2ST1, FLNB, CAMLG, ZNF32, GTF2H1, ACADM, SYNGR1, NQO2, FPGT, MIDEAS, MAP3K19, HSPA9, BCR, CCND3, TAF6, CORO1B, ASIC3, NUDT2, KLHL1, PIK3IP1, SIK3, UQCC1, BLOC1S2, TBC1D31, C3orf70, NUP54, ARHGEF12, GINM1, NME6, ANKRD9, CPLANE1, TAS2R7, PCDHB3, C9orf72, SCAMP1, TAS2R43, PARL, VAT1, STMP1, TAS2R20, PSMD13, GOT2, NASP, ZNF483, LDAH, KNOP1, PENK, RUNDC3A, ZNF596, SETDB2, MZT1, LSS, THAP3, BIRC2, PSME2, CTTN, NMRK1, TM2D3, RGR, VPS13A, MRPL55, YME1L1, CCNY, ZNF701, MYBBP1A, C20orf203, PPP1R13B, CBY1, MGAM2, ZNF772, SMAD4, TAF1B, ARHGAP33, SPATA7, PACS1, DOCK7, CC2D1B, GTF2H5, NLRP2, LRRIQ3, LINC02210-CRHR1, ZNF177, MICAL1, FAM228B, SRGAP3, LRTM2, MAPRE3, A3GALT2, RABGEF1, NIP7, ZNF544, KLRC1, NDUFB2, EIF3C, HINT1, PKIA, TOR1AIP1, ATOSB, PTCD1, PAAF1, MPDZ, TUBG2, SCO1, PUM1, ZNF875, SNTG2, ADAM17, ZNF586, PHOSPHO1, LRRC37B, NPIPB12, IQCN, FANCL, CD200, CBS, MFF, ATP6V0A1, ZNG1C, ZNF585A, SEC31A, SPICE1, MYO10, PTP4A2, PLSCR4, BRWD1, FAM120B, RPLP0, ETHE1, KRABD5, RCVRN, PSMA4, APPL2, YBEY, GTF2A1L, UMPS, ZNFX1, ZNF492, ANKRD36B, NT5DC3, GOLGA6L10, REXO2, BCAS3, SLC25A23, RPN1, C7orf25, PACSIN2, FAM194C, NAA50, REPS1, ENC1, TMEM18, ZNF318, PPP1CB, ASAH1, ITGAV, POLI, ZNF587, ZNF493, AP3B2, POLE, ERAP1, GTF3C1, DNAAF1, NADSYN1, TRIM4, MTRR, KIAA1143, WWP2, MAP2, ZFYVE21, PSMD6, CCDC137, HERC3, GALNT15, ARPC2, CEBPZ, MEAK7, SSBP1, YWHAB, TRAF1, EFCAB5, SHPK, PHLDB3, SLC7A9, ADD2, HUS1, CKAP2, ANAPC1, ZNF83, FSIP2, BIVM, RAB5A, BRPF1, ZNF611, AKR1C1, ELN, GATC, RNASEL, TMEM80, SMIM8, RIF1, MTMR10, CYP51A1, ZFP28, TANC1, NT5C3B, NDUFS3, MRPL38, SEPTIN2, ZNF23, PKN3, POLL, MASTL, TDRD6, LIMS1, ZNF737, AACS, CLCN6, ZKSCAN7, ROCK2, OAS1, PNKP, ZNF835, CCDC32, SEC22C, SNUPN, MGME1, GRK4, TMEM9, SSBP4, ZXDC, TPST2, ACCS, CALCOCO2, HOMER2, KLHL29, POLR1E, FOXD4L1, ACTR10, RSRP1, CUL9, DSG2, TMC1, ZNF276, IFIT1, ZNF707, PHLDB2, IFT70A, STT3B, TVP23C, ST6GAL2, MYRFL, MICALL1, COPS3, CARD8, NUDCD2, LARS1, LEPR, POP4, SMUG1, MTUS2, SUSD1, KANK3, MFSD1, RPP40, SGTA, SH3BP5, IFT52, TAS2R30, ATP5PF, ATG12, PMS1, PRELID3A, GYPE, CERS2, VIRMA, BCL2L1, SYT13, ANGPTL1, SPATA24, NEK11, HADH, PLA2G4B, NEDD9, ACP6, PPHLN1, UHRF2, LRPPRC, CHP1, SLCO4C1, DECR2, FOLH1, SLC25A34, ZNF283, ZFR2, HNRNPK, TMOD3, SLC43A1, PIGC, TFB1M, FPGT-TNNI3K, GALK2, DDHD2, NBPF11, RNF13, DYNC2I1, DDTL, LTA4H, MRPS9, RERE, HYCC1, NINL, AVEN, TOR3A, ADGRD1, CCDC116, SLC19A1, FHIP1A, SLC12A7, ZSCAN21, PYROXD2, VWDE, TRAPPC12, SEC31B, CFAP44, PPCDC, POLR3D, UBE2D3, LYSMD4, DCAF16, NEK3, SIDT1, RAB23, ZNF684, HLCS, ZBTB49, SEMA3G, UNC50, GLB1, RPL7L1, FBXL13, BABAM1, AIRIM, TRPT1, ETFA, RBL2, ARL6IP4, SLC12A9, KLHDC8A, SAXO2, PKDREJ, NCALD, TOP1MT, NACC2, DYNLT2B, CDC26, GSTP1, ASCC3, DNAH5, MAST4, ITIH4, ATP5MC2, MAN2C1, FBXO7, SYBU, TMEM216, CCDC122, CAMK2D, EEF1A1, RABEP1, DDOST, POLE4, METTL3, NUP42, ZNF226, MICU1, MYO9A, ABHD12, LONRF2, MAPT, GTF2H2C, KIAA1328, EBNA1BP2, DNM1, TBC1D2, SPAG5, TMEM143, STAG1, AXIN2, ZNF577, BCO2, NOP2, CELSR3, COL28A1, ZNF37A, GNA12, WDR75, MTERF4, ZNF331, SLC37A1, CLEC18A, KLHDC4, CPSF6, MYO15A, YAF2, OMA1, PAM, PSMA2, DPF1, C17orf75, TEX264, CLXN, PLCD4, MAST1, RUVBL1, RCHY1, ARHGEF37, MAPDA, RPS23, SERF1A, SPATC1L, COL6A1, SLC38A12, MANEAL, COQ2, TMEM50B, TMEM161B, AK3, ZNF30, DCAF13, ST6GALNAC5, PPIL2, SDHAF4, SLC9C2, HTRA1, COA4, RAB24, MNDA, DENND1B, CDK7, RPUSD3, XRCC1, NSUN4, CDC42, AP1M1, NME1-NME2, TGIF1, SLC35G2, ATP6V0B, COX20, IKZF4, NPIPA1, ARPC5L, SYNE1, MZT2A, VGLL4, LSG1, RPS20, MICAL2, SNX5, PLAG1, CRELD1, SLC41A2, ASNS, XRCC5, CGN, SCP2, CCDC66, POMC, RPS27L, TSGA10, OAS3, RFC3, LRRC8C, SRP54, UTP18, CWF19L1, TBC1D2B, PCDHA7, NAPB, ZFYVE19, BRI3, ITPRIP, LMO7, ZNF573, ZNF793, SMG7, MTRF1L, POGLUT1, PTPN12, TEKT3, ZNF415, BUD23, GSDME, LYRM9, ZNF730, SKIC3, ACD, ADGRB3, NUP107, SFR1, RPP14, TAS2R50, GOLGA8K, FUZ, NMRAL1, ATG13, GLIPR1L2, NPIPA5, BRF1, FAM114A2, ZNF208, CEP76, STOX1, FLCN, CNDP2, TOR2A, FBXO36, RPL6, DCP2, LEKR1, TTC21A, DIDO1, TCF25, BMS1, MRE11, SPG21, FAM187A, RBM11, ST3GAL3, DBP, STX19, NAMPT, PUS1, ICA1, TMEM97, GDAP1, ABI3BP, SPG7, DDT, PRODH, KSR1, NSUN2, HPS1, NPEPPS, DOCK1, ANAPC2, TRAPPC1, GLUD1, ANKRD36C, COLEC11, DNAJA3, DUSP22, TTC13, FNDC4, DNAJC15, PSMC3IP, NAV1, LUC7L2, AHCTF1, TXNL4A, NXF1, MAP4K5, FAM227A, LRRC61, DDX59, AMD1, KIAA0319, TMEM62, NUTM2B, SNAP91, PUF60, ZNF84, DUS1L, THNSL2, SRGAP2C, HSF1, HES6, DGKD, SLC5A11, NPIPB2, GPN1, IL17RC, SIGIRR, ZNF91, CCT3, MRPL19, SLC2A8, SLC25A24, HACE1, SENP7, ACTN1, CTSS, ALG8, SENP2, SEMA3A, L3MBTL3, UVSSA, AASDH, PIGN, EFCAB13, PUS3, CUBN, RNF8, ARL16, AGBL3, KIF16B, CAPN9, TPRKB, MORN4, POLR1B, SEC22A, ERC1, MRPS21, ZNF695, AKR1A1, SIGLEC6, CEP44, ODF2L, ZNF25, ENGASE, SLC30A9, CWC15, EIF4E, CDRT4, EXOC7, BAZ1A, SCGB2B2, ERAP2, GM2A, ETFRF1, COL9A2, CCDC57, INO80B, ATXN3, BHLHA15, UBAP2, SIRAL2, GNS, DHRS1, YEATS2, TNFRSF11B, SYTL2, STK24, CEP57, ITGB1BP1, ZNF79, TCP11L1, COL15A1, NME7, DMAC2L, WDR27, MAPK3, CPSF1, FBXL2, IGF1R, DRC8, SCAPER, EIF3H, ZNF233, LSM5, ZDHHC19, NBR1, CDC7, LGI1, CCDC14, HEATR3, HBS1L, PIK3R1, CNMD, CISD1, SUN1, PDLIM4, TNK2, ERGIC3, RALGPS1, THEM6, TNKS, FTCD, ALDH8A1, HSP90AA1, MTHFS, PRRC2C, SDSL, MAP4, NRF1, BKGD, PKD1L1, SEC11C, H4C16, ZNF268, NDUFAF6, PRH1, TYW3, RPS21, PDHX, ALDH3A2, METTL27, POMZP3, FLYWCH1, ZNF419, ACOT2, SRA1, TTC3, CTSZ, AAGAB, TPGS2, THAP5, CCDC169-SOHLH2, SUPT5H, HSD17B11, ZNF440, IRAK1BP1, SUPT6H, MTCH2, ZNF706, EXOC6B, TDG, PCSK4, PTGR3, MOGAT1, KPNA3, PTPRS, RBM19, RBFA, CCNB1IP1, SUOX, SYNRG, TEX10, DDX11, NPY5R, DHFR, B3GALT6, SCG5, GOSR2, MSTO1, ZCRB1, PRRX1, RBM33, RPTOR, SLC25A32, KRI1, ALMS1, GCN1, LRRC57, FANCA, NUDT14, PHGDH, ARL5B, RPL27A, FAAH, CFAP210, KAT7, DBR1, NRDC, PWP2, GHR, RPSA, DHX36, MTCL1, FAM149A, ACADSB, SLC68A1, MRPL43, GJC1, SLC35D4, PASK, CSDE1, CCDC174, MRPL42, DNAJC24, MAU2, PRMT7, PXDN, TAS2R8, NECAP2, TCAF2, ZBTB1, ZFP30, GLT8D2, ITGB8, GRAMD1B, ADAM10, DPH1, YPEL3, TEPSIN, UQCC6, SLC35C1, IAH1, NAPRT, GCFC2, NSMAF, ERI2, TAGLN, EFEMP2, MRAS, KCNAB3, CACNG5, ALDH2, NTM, CRLF3
Column: EMS118268-supplement-Data_Set_1.xlsx-Supp_Table_2-Unnamed_1; EMS118268-supplement-Data_Set_1.xlsx-Supp_Table_4-Unnamed_1; EMS118268-supplement-Data_Set_1.xlsx-Supp_Table_6-Unnamed_1; EMS118268-supplement-Data_Set_1.xlsx-Supp_Table_8-Unnamed_1; EMS118268-supplement-Data_Set_1.xlsx-Supp_Table_10-Unnamed_1
Caption: on fetal brain expression are associated with schizophrenia at a Bonferroni-corrected P < 0.05 (**Supplementary Tables 1 and 2**)

Paper: PMC7611670 (part 1 of 2)
